Paper: PMC12771786
Gene lists read by software from the paper's tables and supplementary files (Rummagene). Names were converted to human gene symbols, whatever the organism studied; row order is not kept.

Column: 40001_2025_Article_3582.nxml-Table_1-Gene
Genes (6): FASN, GAPDH, LPL, SLC27A2, SLC27A5, SREBF1
